Paper: PMC6514858 (part 3 of 3)
Gene lists read by software from the paper's tables and supplementary files (Rummagene). Names were converted to human gene symbols, whatever the organism studied; row order is not kept.

Column: 41388_2018_488_MOESM1_ESM.xlsx-Cluster_III-1_2
Caption: expressed in the LNCaP–iGFP cells at any timepoint during the experiment (fold change ± **1**)  Supplemental dataset 1 - Clusters
Genes (647): NTRK2, C6orf89, ZNF454, OBSL1, P3H2, ULK1, GPR137C, APOD, CYTH2, RGS11, PRAF2, FOXC1, EPB41L4B, LUZP1, BSN, MRTFB, C1orf52, PCDHB14, CACNA1G, GDPD5, QKI, ERMAP, PINK1, AASS, TXNDC16, LZTS3, ABCC8, HACD1, PCDHB16, PHLDB2, RPL31, CUX2, TIPE3, SPATA20, TUBG2, EFNB2, HOXB5, NTF4, LRRC4C, MAMLD1, DAPK2, ARFGEF1, KDM4D, CELF5, BCAS3, MYL11, P4HA2, FHIT, HLA-DRB1, MAGED2, HOXB7, FAM171A1, DLGAP4, BMF, GPC4, CYB5R2, APLP1, NBL1, ACIN1, RTL8B, PLCB1, SZT2, COLQ, FN1, PARD3, MAML2, ABI3, CD99L2, ARMH1, PITPNM1, MRC2, ZNF713, RRAGB, GSN, GRP, ACSF2, PPM1M, FGGY, KHDC1, ZNRF1, TADA3, UBE2QL1, TLE4, EXOC7, TBX19, TSPAN31, UBQLNL, SOX9, CAP2, FAXC, BPIFB1, NFASC, EFR3B, TMCC3, ING4, IL13RA1, POPDC2, EML3, S100A2, INSYN1, SNCA, HOXB6, GNG7, SGCB, PDPR, TPBGL, ADAMTSL4, COL13A1, DTWD1, FOXO1, CTSO, TP53INP2, NAP1L3, FHDC1, NSG1, YPEL3, HDGFL3, RHBDF1, PLEKHG2, ST3GAL2, CHST11, SCUBE3, DCN, UBE3B, STAC, FKBP1B, PRR16, KDELR3, RHOBTB3, FBXL2, PARM1, RRAS, EMP1, FAT1, NR5A2, PLXNA3, HOXC13, GDF11, NRCAM, CRBN, TLN1, ZNF541, SLC22A15, SNX21, PELI2, ETS2, UST, SMIM14, C1QTNF8, SLC25A24, CD274, KLC1, TTLL3, ZNF513, ITFG2, TMTC1, MXD4, FMO4, DDAH2, TENT5A, GAS1, CRY2, EVL, RTL5, CNPY4, CRMP1, ARHGAP4, MYO18A, MFGE8, LHPP, CMTM3, FZD7, PCDH9, S100A3, TMEM91, CLCF1, ZSCAN18, FST, PLEKHO2, NPB, SLC16A2, THBS4, GPRC5B, VPS39, SCRN2, MAPK7, FBLIM1, LYRM9, HLA-G, PXDC1, ZNF555, EEF2K, NLGN1, PRKCA, IGSF1, RAI2, LRRFIP2, ST8SIA4, SLC29A3, DOCK6, ZNF469, ZSWIM6, TTC28, SMAD7, BEX1, BMP1, RBM24, ROR2, ANKS1B, ZBTB47, FAM20C, ANO7, MR1, SH3TC1, ELF4, ARHGAP20, PKD2, TSPOAP1, CLASRP, ARRDC2, SPARCL1, CHRNA3, GLI3, ZNF572, PCDHB8, BMERB1, NOTCH4, NISCH, SYDE1, HOXC9, CUEDC1, APCDD1, DDX17, NELL2, HLA-E, GPSM1, COL6A2, ARHGEF40, ENC1, EHBP1L1, ELAPOR2, CCDC102A, RECK, SLC22A4, TBX3, NDUFAF4, DHH, HR, PLXDC2, CRTC3, CD2BP2, PHF21B, ANTXR1, DOCK4, MAN2C1, WLS, LRRN1, VPS9D1, NCALD, TYRP1, SETBP1, COL23A1, APBB2, SH3BGRL3, RORA, APBB3, MAGED1, COL6A1, CCL26, TRPV4, POLR3C, CRIP1, SDC3, TBC1D1, ATAT1, RBPMS, CHRD, RMDN1, SPRED1, SLC39A13, USP11, MID1, S100A10, SHFL, RELN, FKBP10, NTN4, PCDHB9, HDAC5, FOSL2, PDLIM7, ZNF135, RABGEF1, NEURL2, OSBPL10, APC2, SERPINH1, MYLK, SELENBP1, IFT46, SYNGR1, DISC1, N4BP1, TNNT1, LRP2BP, DPYSL2, ARHGEF6, MDFIC, IFI6, TSC22D1, ELOVL4, FAM149A, FAM43B, SEMA6D, SEZ6L2, PREX2, DCAF5, ADGRB2, GPC1, ZSCAN26, PKDCC, RIMS1, HLA-DRA, ALDH2, TPBG, PRB3, CNNM2, MIIP, KDM4A, PSAP, PLP2, NRTN, NICN1, TBX2, OSMR, MCAM, CPNE5, LTBP3, ANKRD16, NECTIN3, FERMT2, TLE2, AS3MT, COLGALT2, SSTR2, SVEP1, SPPL3, RTN1, TCF7L2, DNAJC18, RGS2, ST3GAL3, KLF4, SYNGR4, TRIP6, ABTB1, HTRA1, ANXA6, TNFRSF10C, FNDC5, DMKN, SFRP1, ZSCAN9, CD302, DNAJB5, RBFOX3, CHST2, ATOH8, IL34, CITED2, EVA1B, C6orf118, MATN3, NANOS1, IRAG1, LMCD1, S1PR2, TAB2, PCDHB7, TRIM29, TNFRSF1B, MSX1, DOK4, PCNX1, SMPD3, NEO1, TBL1Y, NR1D2, SELENOM, EGFLAM, PCDHB15, PTOV1, SCARA3, PITPNC1, LENG8, FBXL7, LATS2, SRGAP1, FAM133A, AFAP1L2, ZRANB1, MARCKS, GAB1, SLC41A1, MTURN, RTL8C, PRRT2, PCDHB13, ANXA1, SANBR, PCED1A, EMID1, FAM43A, ZC3H12B, TRAF6, GLB1L, SLC35A2, ANTXR2, NUDT10, CENPV, WWC2, SBSPON, LEF1, MAP1LC3A, TGFBR2, GARRE1, ARHGEF25, MACO1, ZNF503, FNDC4, ARID5B, CPQ, VAMP1, KCTD7, PLEKHH2, SH3KBP1, SDC2, PIGT, CHST3, SH3RF3, CALCOCO1, CHN1, UNC5B, THSD7A, SNCAIP, RABGAP1L, CDH23, DENND5A, MMP16, SNAP47, MINDY1, CDC42EP1, PHF19, OSBPL6, HRCT1, AKAP13, MYL6B, SH3BGRL, KCNC4, PCDHB10, KAZALD1, ATP10D, AGPAT1, PNCK, NTNG1, ETNK2, RAB3IL1, CNN2, SEC14L2, PTPRG, CIB2, SCRN1, PIAS3, LMO1, TBCK, CCDC71L, SPTBN1, LMNA, RARG, ANKRD6, FREM1, AP5Z1, FBLN7, MSN, PLCG1, RALGPS2, CBLN2, COQ10A, ASPA, PGAP1, THNSL2, BACH1, BRINP1, DTX3, SCHIP1, GALNT10, WASF1, RCOR3, IGFBP5, TP53I3, TBC1D10A, CASQ1, SHC2, DIP2C, RILPL1, SYNM, COL5A1, APBB1, PPIC, TCTN1, CYP2C9, NICOL1, PCSK5, HEG1, PSORS1C1, MARK4, TBC1D13, CDYL2, APPL2, CDKN1C, FLNA, USF1, ST8SIA2, OSBPL7, TMEM86A, MAPRE2, KLF12, FKBP9, PALLD, IRX5, GPRC5C, IRS1, NR3C1, ENOX1, ORAI3, LHFPL2, EBF4, TPM1, TGFB3, RSPO4, OLFM1, HLX, SMARCC2, IFITM3, SYT17, CD68, ANO2, CMTR1, B3GAT1, AK5, MAP6D1, SCN8A, ASAP3, ATP11C, FZD2, GRIK2, JDP2, MAN1A2, OCRL, SRGAP2, VSIG10L, TRAF3IP2, TSPAN3, SLC22A17, RFTN1, PAPSS1, NMB, ZFTRAF1, PCDHB2, TEAD1, CD276, HMG20A, PARP3, BMP6, RHOBTB1, GATA6, MTMR10, PIAS1, MSRB3, DCBLD2, SLC35E2B, C1R, PGM1, ST3GAL6, ACOX2, GLIPR1L2, HOGA1, IFITM2, JADE2, PCDHB11, IHH, SIRT1, FAM13B, HLA-C, SERPINE2, PNMA2, NFIB, FGF13, MORN5, ERP27, LIMS2, FAM47E-STBD1, SAP30L, LAMB1, SHISA4, FHL1, ST7, DYRK1B, SCARF2, ITM2C, MAPK8IP3, PCDHB12, CCSER2, RASGEF1A, RCBTB2, CTSB, AXIN2, CSF1R, CNTLN, SLCO2A1, HLA-B, MAN2B1, CRISPLD1, ARHGAP23, IL11RA, DST, LRRTM1, PRPH, TSPAN5, FOXD1, CENPT, HLA-DMA, TRPC1, TUBB6, NRP1, PPP1R15A, FYN, FXR1, GNAI2, VIPR2, NGFR, MEF2A, TAFA2, SESTD1, ARRDC3, KCNMB4, JARID2

Column: 41388_2018_488_MOESM1_ESM.xlsx-Cluster_IV-1_2
Caption: expressed in the LNCaP–iGFP cells at any timepoint during the experiment (fold change ± **1**)  Supplemental dataset 1 - Clusters
Genes (32): ADGRV1, KRAS, CENPA, PLCB4, BLM, TOP2A, HNRNPA2B1, PRUNE2, MCCC2, EXO1, PAG1, ADD3, PPA1, PCLAF, RASSF3, GDPD1, KIF15, GALNT7, KLHL1, PBK, MCTP2, HOOK1, TPX2, MYCBP2, SMARCD2, LEO1, NEIL3, HELLS, SMCO4, CLSPN, SHCBP1, NCAPG2

Column: 41388_2018_488_MOESM1_ESM.xlsx-Cluster_V-1_2
Caption: expressed in the LNCaP–iGFP cells at any timepoint during the experiment (fold change ± **1**)  Supplemental dataset 1 - Clusters
Genes (253): PXDC1, SCUBE3, MACROH2A1, HMG20A, VAMP1, PEAK1, PRR16, CYP3A4, NDUFAF4, GLIPR1, APLP1, SERPIND1, CRYAB, PCDHB16, CYP3A7, NPR3, GSN, FAM171A1, KANK1, UNC5B, SAMD5, PLEKHH3, FERMT2, GPRC5C, AK5, LRRC61, TM2D2, MICAL1, ZBTB20, TMEM158, EVA1C, JUN, PRRT2, EFNA5, RAB3IL1, NICN1, HACD1, TTR, PREX2, DPYSL4, C6orf118, MAP3K7CL, RAI2, APLP2, TMCC1, PLPPR2, FAT1, RTN1, CCN2, TOM1L2, SEMA6D, TENM2, TCF7L2, DMKN, THSD7A, SCIN, NRP1, MYLK, SDC2, SPARCL1, IRX5, AKAP13, CRY2, UBE2QL1, GALNT10, SPTAN1, APOD, SLC25A29, NR5A2, COL4A5, CDKN1C, MAPK11, ZNF512, DEFB126, NDRG1, CNN2, CYP3A5, QKI, CFAP144, GARNL3, SMAD6, LATS2, KCNK3, MID1, MAMLD1, PLXNA3, SDC3, SYT2, CHRM3, VCX2, MPRIP, IRS1, SPRED1, TXNDC16, RAI14, FHL2, SMAD7, HTRA1, COL6A1, PWWP3B, PRKCA, LDLRAD4, NAV2, ACVR2A, CRIP2, PLA1A, TPM1, MYL9, ZNF385B, LRRN1, PARD3, SLC35A2, NCALD, EMP1, FBXL7, TNC, RSPO4, PITPNM2, COL6A2, CRISPLD2, GSTM3, SPATA20, AP1S2, IFITM2, CHST3, CAP2, ATAT1, EDN1, PTOV1, NFIB, TRIM29, N4BP1, CALD1, CACNG4, PHLDB2, POPDC1, TBL1X, UBXN6, MYO18A, IHH, TBX2, CMTR1, MPDZ, SUMF2, LAMB2, CUX1, EFNB2, SPACDR, TLE4, KCNC2, CHST11, ACTA1, OPRK1, PLXDC2, FAM133A, ATP10D, MAML2, MYOF, GSTA4, H1-0, TSPAN4, CD276, LAMB3, PTPRG, UBQLNL, EHBP1L1, SCARF2, CD151, FAM47E-STBD1, PPIC, MMP16, FLNA, PLCB1, ANXA1, MSRB3, SLCO2A1, ZNF84, SPOCK1, KLC1, FOSL2, RAB5C, EPB41L4B, GNAI2, TSPAN5, IFI44L, NXN, CLASRP, FAM43A, FOXO1, FBLIM1, GNG7, GBP3, ARHGAP10, OSBPL7, LRRFIP2, TLE1, PEBP4, TEAD1, PRKACA, PITPNM1, SMARCC2, CCDC82, FRMD3, DNALI1, MAP1B, PAPLN, FSTL3, IFITM3, ATOH8, TYRP1, PER1, COL23A1, TBC1D1, MR1, PTPRM, FKBP10, GBP1, EVL, AMOT, HBEGF, SMPD3, VIPR2, FOXD1, TRAF3IP2, PHACTR2, TSKU, VIM, DNAJB5, NTRK2, C1QTNF8, LRRC4C, CYP2C19, ZSWIM6, RTL8B, APBB2, GAS1, EPHB2, PCDHB14, NBEA, ZNRF1, CUX2, S100A10, PDLIM7, SOX9, ZNF503, CITED2, MTSS2, RBPMS, DAPL1, PCDHB10, PITPNC1, GALNT2, DENND5A

Column: 41388_2018_488_MOESM1_ESM.xlsx-Cluster_VI-1_2
Caption: expressed in the LNCaP–iGFP cells at any timepoint during the experiment (fold change ± **1**)  Supplemental dataset 1 - Clusters
Genes (32): KRAS, SLC18B1, PCLAF, KLHL1, MPP7, NCAPG2, RLN1, CENPA, MCTP2, TPX2, ADD3, EXO1, PRUNE2, HNRNPA2B1, BLM, ASB8, RTKN2, KIF15, DDC, NUP93, GDPD1, PDIA3, PPA1, MCCC2, PLCB4, TMEM33, SLC45A2, SHCBP1, PAG1, RLN2, SAMD13, CTSV

Column: 41388_2018_488_MOESM1_ESM.xlsx-MErT20_vs_NoDox-Snail-Unnamed_1
Caption: expressed in the LNCaP–iGFP cells at any timepoint during the experiment (fold change ± **1**)  Supplemental dataset 1 - Clusters
Genes (815): ST3GAL3, TCF20, ANK3, TPPP, KIAA0930, FUCA2, LINGO3, SLC25A29, RNF208, DISP1, CDKN2A, ALB, PLEKHG7, MGAT5, PDZRN3, FRMPD2, PRB3, TAS2R1, TMEM163, ASAP2, BAX, CRIP2, KIAA1217, TSPAN4, DOK1, TUSC1, ARHGEF10, RALGDS, PRKCA, TTYH3, KLHL22, LIMA1, IGF1R, SAMD12, PARVA, BBC3, SPATA6, KANSL3, CYFIP2, SYBU, IKZF3, RAD23B, KCNH8, LAMA2, CYB561, FUT3, CIDEB, MORC2, DLG2, MCF2L, ATOSB, EXOC7, EFCAB12, TMEM144, LMTK3, HLA-DMA, CASP5, RIGI, TMEM266, FOXJ1, CCDC30, NNT, GLYATL1, SLAIN1, WNK2, H4C11, ZBTB43, DOCK8, ACSS1, USP2, ZMYM2, SORBS2, SLC4A2, TCF4, LGALS8, DEFB132, CCDC69, TNFRSF10D, ZDHHC11, S100A11, PPP6R3, RAD54B, P3H3, KSR2, FOXD3, TBCD, RAB3IL1, MPHOSPH8, PAQR4, THG1L, SNTG1, DPYSL3, NLGN4X, HOXB6, SH2B3, PSORS1C1, CBLN2, EPHB4, ACAA2, C17orf107, GNB4, PYCR3, TUBB2A, TSPAN1, FADS2, LDHD, KIAA1549, ALKBH2, RABGAP1L, DOCK11, TPM1, ATP8B2, PLD1, FSTL3, TMEM87A, TNS3, ITGA2, CBR4, ADORA1, CHADL, CMIP, GSDME, MAP3K20, ZMIZ2, CMC2, RNF213, ZRANB3, NONO, DIO1, TPM2, ASRGL1, CHRNA2, PTGS1, CA10, GAS2, SEMA6A, PGC, SPRYD7, MAP2K6, PPP1R9A, ORAI2, LMNA, EIF5, BMAL2, PCDHB13, EPHA7, CCNJ, F5, NAV1, ANKRD7, CCL28, ST6GALNAC6, SLC2A12, STAU2, SEMA4A, MAPT, SPOCK1, N4BP3, DEAF1, INTS7, SLC39A8, RNF214, CYP11A1, ESPN, CPD, SH3BP4, IGFALS, MRTFA, TBC1D5, CDH26, CARD10, ECE1, ULBP1, PLS3, COLGALT2, CNTN3, HSD3B7, TRIM2, GNG4, CPAMD8, KLK3, TPM3, BIN1, GADD45B, ENPP1, CCDC47, SACS, DSC2, SPTLC3, KDM2B, ARHGAP22, RIMS1, MAP1B, MB, TCIRG1, SQOR, CSRNP3, AUTS2, DNAJB9, CYP3A5, FARP1, ANKRD35, CNTNAP4, CLSTN1, AGR2, SLC27A2, SLC4A4, CERK, C2orf15, SLFN5, TBPL1, LYPD3, TOX3, WNK3, TCEA2, SOX11, CCDC83, CCDC122, LTBP1, LHX8, PTPN21, GSTA5, PAGE1, CBS, AGAP3, ETNPPL, SBSN, NUCB2, WASF3, NCOR1, FOXC1, RIN2, PPFIBP2, HERC3, LRRTM4, MBOAT2, GASK1B, NNMT, NKAIN3, CPS1, HECTD4, PKIA, OSR2, ARRDC3, C8orf48, HDAC8, PLD2, FN1, EPHX1, SUGCT, PYGL, BRWD1, NMNAT3, TLE3, IL12A, EML5, HERC5, BID, TMPRSS4, JAG1, MACF1, CAP2, MCM3AP, GFM1, MPHOSPH9, SALL2, CHST10, NHERF1, TTPA, MYL9, MEIS1, PSD3, GNAZ, VSIG10, IRS1, MAP3K6, ARG1, CIMAP3, FGFR2, ELAPOR1, ZNF462, LCLAT1, HSPH1, TMEM184C, TUBA3C, RAB11FIP4, THEM6, PEX10, KAZALD1, XBP1, SP100, PIK3R1, ADD3, PCDHB7, ABI2, CAMK2D, ACAA1, ATP11A, ARHGAP8, SOHLH2, LPAR3, TFRC, AGT, IL11, POU4F1, TUBB3, FMR1NB, ATP1B1, CNKSR2, DSC3, CALCRL, FRY, ARHGAP20, ARHGAP32, MALT1, OR2C3, RBPMS2, AIF1L, PLPP1, PLXNB1, EPHA6, ARHGEF4, RALGPS2, TMEM164, RDH12, RFC3, DHX36, CD300C, BLNK, STK32C, FLNB, POLDIP3, PDE4D, FBXO24, PIK3R3, KIF5C, BPHL, NT5DC2, RIPOR3, TP53I11, S100A10, C1orf116, FAM217B, PPP1R14C, TXLNG, BDH2, PTGR1, HOXC5, CCNG2, TUBB6, PODXL, STAP2, PLPP7, DEF6, RBM24, VPS33A, RAB29, UBE2J1, PLXDC2, ARHGAP6, INPP5J, GC, CAV1, RNF43, DOP1B, METRNL, TTC29, H4C12, PCDHB2, CHD8, ZNF629, CCDC141, RADX, DLX1, GNE, ARAP2, HOPX, ACSL1, PXDN, SOD3, C2CD4D, ARRB1, SEL1L, ANKRD6, PARP8, KIAA0040, SDC4, ACADL, MYO1B, E2F8, NOVA1, REPIN1, GALNT7, ELF2, ADAM7, ISM2, SH3BGRL, PADI6, NDP, ABCD3, NBEA, PLP2, ETV1, UNC13C, TRAK2, HSPA12A, QNG1, PLEKHS1, CD55, GPC3, RAB3B, TTN, RANGRF, EZH2, DPYSL2, GPR158, PARD6A, CHD4, PTPRM, GPR143, VPS9D1, EPAS1, GCLC, CORO1A, GH2, PHF12, JPH1, WDFY2, KDM4C, SEC24D, PATZ1, PDSS2, SPART, CCNI, FCGRT, C1orf122, CCDC88C, TUBB4A, AASS, PLPPR1, HOMER2, STEAP3, BCL6, LAMC1, ARG2, MAN1A1, PDZK1IP1, HOXC8, ADGRG6, RNF125, RLN1, MKLN1, ACOT9, MGA, MATCAP2, STK3, KAT6B, FXYD3, KATNAL2, CRACD, PCGF5, FEV, GNMT, PDLIM5, AQP3, MPPE1, RAB17, QPCTL, MAGEA8, SOX4, CYP2E1, CDH3, MCL1, SFMBT2, ZNF768, ARHGDIG, TSHZ2, WWC2, MAP1LC3A, NIPAL1, EPHA3, EIF4A2, TTBK1, SLC44A1, C1QTNF6, ISX, HARS2, SAT1, CDYL2, ALPK3, CYFIP1, SMARCD3, ROR1, LIN7A, PSTPIP2, ZSCAN18, TARBP1, SLC45A1, MYH15, QSOX1, SOX8, RORC, APOD, CSNK1E, FHIP2A, GNPTAB, CENPN, LRCH1, TRIB1, THRB, RAB6B, PRSS8, COL18A1, PNPLA3, STON1, CDK8, PPP2R2C, HECTD2, SLC16A14, ADCY7, TNRC6B, PURA, CD274, SPATA13, ERGIC1, PIP, ADAT2, TAOK3, CEP120, ERC2, CKMT2, DOC2A, SPAG17, VLDLR, RAB30, BLTP1, CTSC, SNX12, NPC1, MAP6D1, ALDH3B1, PHLDB1, REEP6, PLK2, NFKB1, METTL25, ASL, ZBTB12, PLEKHB1, DNAJC12, PANK1, KIF13B, THAP2, TFF1, MBD5, HNRNPUL2, SOWAHB, PXYLP1, LAMB2, NXN, SWAP70, CRAT, TLE1, LDOC1, BDKRB1, RBBP7, FUOM, LRIG3, ASPHD2, MAPK13, TMEM154, SHISA9, CEBPA, LITAF, HIRA, LOXL1, ZBTB10, RNF122, SHFL, TMEM107, DIPK2A, MFGE8, XAB2, SLC22A10, MMP7, SOAT1, FBXL7, OSBPL6, PPL, PCDHB11, DGLUCY, ERVMER34-1, SLC23A1, ASS1, PCDHB5, ARK2C, CDC42EP3, INSIG2, DSEL, PCBP3, RELB, LRRIQ1, IGF1, STRBP, AHNAK2, USP48, TLL1, LONRF1, RFX3, IGFBP2, XPO4, SGK3, NOD1, F2R, KCNJ3, FAM13C, VASH2, PRXL2A, EEF2K, ANKRD65, PLPP4, PLCH1, RANGAP1, CHPT1, KCNC4, QPRT, SLC22A3, GPR137B, ENOX1, NT5DC3, ETS1, GATA5, ELF5, H2AJ, TAX1BP3, CDC14B, MRPL11, TBC1D1, TACR1, DENND2B, PPM1M, TSPAN8, KHK, PGPEP1, ASPH, EFNA3, ADGRF4, FMNL2, ELF3, MEST, SP6, ANK2, RSPH1, MDN1, EFS, ACAD11, PIGR, TCF19, TRAF5, TFAP2A, SLC16A3, RETREG1, EPHX4, NMNAT2, PMS2, FGFR1, TPRN, NIPSNAP3A, DAPK1, PHLDA1, GLDC, CRACR2B, CBX1, TMEM59L, CAMK2B, CABP7, KIF21B, CADPS2, BICD1, ZNF217, FBXO15, TMEM98, USPL1, HES2, DEPTOR, ANKDD1A, SLC1A1, SPSB1, MPP7, KIF1A, CYP3A7, NEMP2, OR51E2, OR5B2, CTBP2, FNIP2, TUT7, IRAK1, IQGAP1, FBLIM1, GNA14, HERC6, SPATA20, TXNIP, ANXA5, GYS1, CLDN4, AHR, COL12A1, OAF, BDKRB2, TNFSF10, SERPINA5, PACS1, CA11, BCAR3, NRP1, SLCO4A1, FAT1, PRKD1, SYNJ1, LTA4H, RAPGEF3, CARTPT, GXYLT2, PARD3B, COL3A1, RPS6KA3, PTPN9, TMEM79, IL27RA, KIFAP3, SESN3, MEGF6, RAB1A, TBC1D4, FRMD5, SPOCK2, CTSH, SEMA4C, AGL, EFNB3, CBLC, HLA-DPB1, LIFR, GLI3, C2, TMEM132A, ADGRV1, WLS, PDHA1, PPFIA2, SLC26A3, CACNA1D, SCD5, SLC37A3, ACACB, GALNT3, ZNF609, MAP3K5, PTCRA, ZNF664, TMSB10, RASL11A, RUSF1, SH3BP5, HOXB3, LMO1, GRIK2, ROBO1, FURIN, MICAL2, CENPV, PRR15L, CIRBP, CFD, FAM3D, GRK4, NCKAP1, DIXDC1, AGXT, APMAP, TIMP2, CMTR1, HES5, ELF4, RGS17, PPARGC1A, SCNN1A, CAPN10, RAB40C, IQCN, TJP1, GPC6, GJB2, MEGF8, SULT2B1, FBLN2, BCHE, DSC1, ARVCF, ODAD4, ENPP3, PLA2G3, PRKAG1, GDAP1, SYNE1, GCC2, DNAAF6, CHST6, FMO4, PPFIBP1, THRA, P2RX5, ELOVL6

Column: 41388_2018_488_MOESM1_ESM.xlsx-Cluster_VII-1_2
Caption: expressed in the LNCaP–iGFP cells at any timepoint during the experiment (fold change ± **1**)  Supplemental dataset 1 - Clusters
Genes (63): PLOD1, MEGF6, CRIP2, PITPNC1, SCAPER, NXN, CCDC148, CALML4, TBC1D22A, NR1D1, TP53I11, TMCC1, TMEM132A, TSPAN7, ENAH, SLC16A3, SLC6A6, LDOC1, NUMBL, TMEM184C, PRRC2B, TSC22D4, TEF, IGSF9, STXBP5L, PTDSS2, CERS6, HNF1B, CERS1, IQCN, CRACD, ARHGAP10, MORC2, CSNK1E, PEBP4, BACE2, FLNB, PIK3R1, KIAA1328, TGFBR3, DAPK3, RHOB, PATZ1, FAAP20, TBX1, PRKCD, LRRTM4, AGAP3, FARP1, METRNL, TUBB3, TAGLN, KLHL22, CELSR3, GSTA5, COL12A1, FUCA2, BIN1, CFAP251, ARHGDIG, PNISR, ZNF444, APBA2

Column: 41388_2018_488_MOESM1_ESM.xlsx-Cluster_VIII-1_2
Caption: expressed in the LNCaP–iGFP cells at any timepoint during the experiment (fold change ± **1**)  Supplemental dataset 1 - Clusters
Genes (48): ADD3, TTLL5, TUBGCP5, ASB15, RYR2, FMR1NB, SPAG17, LY75, SLC23A2, ATP1B4, HERC5, CAMK2D, CASR, CILP2, DSC3, GNB4, CTSC, NUP205, POLE2, ST8SIA5, KRT20, VPS33A, LRRK2, DNAAF6, RIMS1, PSMB11, LRRIQ1, KCNH8, PRMT9, ADGRF4, CBLC, SNTG1, MAP3K5, DOCK11, MAST4, PPP4R4, SOHLH2, PHRF1, CADPS2, CABP7, PGPEP1L, ADAM7, ADGRG6, ALX1, H2AJ, CDK17, GPR173, CA10

Column: 41388_2018_488_MOESM1_ESM.xlsx-Cluster_IX-1_2
Caption: expressed in the LNCaP–iGFP cells at any timepoint during the experiment (fold change ± **1**)  Supplemental dataset 1 - Clusters
Genes (62): KIF1A, ACSS3, ADGRV1, KLF16, GPR143, PARD3B, SLC34A3, E2F5, REEP6, AHNAK2, LGI3, NPTX1, CAMK2B, SLC25A23, ARHGAP8, STK32C, ATAD3A, TUBB4A, USP54, LNX1, CLN8, CITED4, CFD, MCF2L, RALGPS1, MAFB, CAPN10, FLNB, HSPH1, ARHGAP22, ARG1, POU4F1, SCNN1A, SMIM22, ARVCF, COBL, SLC44A1, MMP15, ANKRD13B, SACK1F, CTXN1, RPUSD1, MVD, MYH9, STEAP3, ARRB1, TPRN, RBBP7, CDH3, OSBPL5, SLC25A48, PPL, CCDC83, ANK1, NGEF, PRSS16, PAOX, HSPA4L, SIGIRR, PTGES2, NHERF1, PLCH1

Column: 41388_2018_488_MOESM1_ESM.xlsx-Cluster_X-1_2
Caption: expressed in the LNCaP–iGFP cells at any timepoint during the experiment (fold change ± **1**)  Supplemental dataset 1 - Clusters
Genes (22): SGTB, PTPRE, ABCC5, NEMP2, ANKRA2, IQGAP1, SYNJ1, SLC16A9, CAMK2D, FAM167A, PNLIPRP2, NLGN4X, HLA-DMB, MAGEA8, FUOM, TINCR, CAV1, GPX8, PRXL2A, ARHGEF25, ADAM18, SWAP70

Column: 41388_2018_488_MOESM1_ESM.xlsx-Cluster_XI-1_2
Caption: expressed in the LNCaP–iGFP cells at any timepoint during the experiment (fold change ± **1**)  Supplemental dataset 1 - Clusters
Genes (75): VGLL4, ST7, PLP2, GLI1, MXI1, BEGAIN, DOK1, PAQR8, TNFAIP3, COLEC12, MECP2, FREM3, PDE4D, PTPRG, PITPNC1, FAIM2, RILPL1, TMEM91, MRAS, KIAA1549, RBPMS2, EHBP1L1, EPHB4, GARNL3, PJA1, RALYL, TSKU, KLF10, HMG20A, SAP30L, ZNF365, GPC4, ROBO1, EPB41L4B, RARA, PPP1R15A, TLE2, RGS12, ASB1, HBZ, SLC4A2, LNP1, PHLDB1, TMEM178A, SCUBE3, CCNG2, PTGDS, MAPRE2, NR1H2, SH3PXD2B, RNF216, ZNF703, AXIN2, NLRP11, POLR1D, SDC3, DPYSL2, PCOLCE, METRNL, SMO, DENND5A, HDAC5, USH1G, BAHCC1, CRTC3, RBPMS, NTS, OAF, NTNG1, FSTL3, PCDH15, ZNF426, NOVA1, CA11, MTSS2

Column: 41388_2018_488_MOESM1_ESM.xlsx-Cluster_XII-1_2
Caption: expressed in the LNCaP–iGFP cells at any timepoint during the experiment (fold change ± **1**)  Supplemental dataset 1 - Clusters
Genes (67): SLC22A3, NOX5, EGF, PGC, KRTAP1-3, MAPK13, TSSK1B, ABCA4, ETNPPL, LPCAT2, TM4SF5, HSBP1L1, TAOK3, MX2, RLN2, MYO1A, RYR2, BLTP3A, RIMS1, FA2H, GLRA2, KCNIP1, H1-2, IGF1, CCDC38, PLEC, MS4A6E, HENMT1, SLC8A3, PTPRD, NOL8, MYBL1, SYNJ1, MYCBP2, RLN1, CNTN6, PALS1, ZNF674, SYDE2, PAG1, RNF128, TUBA3C, OTULINL, NEUROD1, ASRGL1, ELOVL7, GAD2, MYO6, ENDOD1, C1orf146, EIF4G3, MCTP2, C9orf57, PLEKHG1, CAPN6, KLHL4, ENSA, TM6SF1, DACH1, ARHGAP18, SLC45A3, ERC2, MUC6, F5, SOX6, ADGRG7, LIPH

Column: 41388_2018_488_MOESM1_ESM.xlsx-Cluster_XIII-1_2
Caption: expressed in the LNCaP–iGFP cells at any timepoint during the experiment (fold change ± **1**)  Supplemental dataset 1 - Clusters
Genes (113): TLL1, HRH3, CAPN15, PPARGC1B, SMAD6, SSUH2, LRRC14, ZNF687, KAZN, UGGT1, LENG9, RAB3A, TUBGCP4, UTP20, IL17RA, SEC23IP, RBPMS2, GNAI1, METTL13, EML6, TSSC4, CTXN1, TCF20, FLNB, GATAD2B, USP5, IL17RE, CABLES1, ABHD17C, TDP1, GNA11, ATP1B1, KCNC2, LMX1B, UTP4, CSTF2T, E2F5, LIMK1, ATG7, CAMKK2, NCAPD3, ZNF771, ZNF747, SCMH1, PDIA4, KCNMA1, EPHA7, LGI3, U2AF2, KCNH7, SHMT1, CCT5, C2orf72, TEDC1, ADORA2A, ANO7, WNK1, BHLHE40, PTPRJ, TUBA8, BARX2, FHOD3, TNPO3, BTBD2, JAKMIP1, UBQLN1, LRP8, MPRIP, NFATC4, ST7, TNNT2, GPR176, SLCO2B1, IRF6, SLC1A3, PKP4, BCAR1, PPME1, RIPOR2, PITX1, LLGL1, RNF215, MTMR3, AMH, SCFD2, ASPH, PRCD, SLC44A1, ISOC2, FN1, ERBB4, AMER1, TMEM238L, UGT2B10, GALNT18, GLYATL2, LTBP3, PAK4, AMIGO2, SLC10A1, OTUD7A, ABCA2, ZNF341, DMTF1, CD1B, MIDN, IPO7, BAG3, GAL, PRSS23, FAP, MIB2, TMEM176B

Column: 41388_2018_488_MOESM1_ESM.xlsx-Cluster_XIV-1_2
Caption: expressed in the LNCaP–iGFP cells at any timepoint during the experiment (fold change ± **1**)  Supplemental dataset 1 - Clusters
Genes (43): ATRX, PSD3, DQX1, RIMS1, GLIPR1L2, CEP290, ZNF182, OGA, BRWD3, SPATA6, LRRFIP2, ADH1A, ARID2, TCEAL3, PCLO, CXXC4, FUCA2, QTRT1, USP25, FBXO38, FBXL17, DMXL2, PREX2, RUFY2, JAK1, FMR1, CMTR1, CRLF1, LYRM9, EVI5, IFIT2, LIFR, TCEAL5, YAP1, ANKRD11, POGZ, DST, AK5, TNIK, HLA-B, KAT6B, CEP162, C1S
